Source: Rummagene, which extracts columns of genes from supplementary tables. Genes are given as human symbols even where the study used another organism, and not in the table's order.

Genes (123): ITIH1, TRIM38, TRMT61A, PPP1R13B, SCAND3, IREB2, DNAH1, KCTD13, NT5C2, NDRG4, IGSF9B, COA8, ITIH4, ABCB9, WBP2NL, KCNG2, BCL11B, ZSCAN16, FURIN, DAXX, OR2H1, IMMP2L, SREBF1, NGEF, RPRD2, MAD1L1, POM121L2, PHETA2, STAC, GPM6A, ZBTB22, GATAD2A, PTPRF, PLCL1, PCNX1, CHRNA3, SPG7, ITIH3, DRG2, WDR82, STIMATE, RERE, WBP1L, MUSTN1, NAGA, PSMA4, PITPNM2, CIART, CPNE7, VARS2, SLC45A1, BTN3A2, MYO15A, TLR9, HMGN4, ACTR5, WDR46, TAPBP, H2AC13, ZC3H7B, CNNM2, TNFRSF13C, ZSCAN26, MTRFR, BORCS7, ZSCAN2, AS3MT, SNX19, ANKRD11, TMTC1, ITPR3, NEK4, CCT7, H4C4, SMDT1, HLA-DPB1, ZSWIM6, OR12D2, ZSCAN12, KLC1, OR12D3, ARL6IP4, ZSCAN23, H4C1, ABCF1, DDR1, FES, GTF2H4, TSNARE1, SPATS2L, SFTA2, PPP1R16B, SDCCAG8, ZNF165, TRIM27, DRC3, PLCH2, CACNA1C, OR2B2, HAPLN4, CYP2D6, ZFYVE21, PRSS16, SYNGAP1, BRD2, LPAR2, NMB, SUFU, COL11A2, NT5DC2, KIFC1, NKAPL, ALPK3, RFTN2, ZKSCAN4, ZBTB9, LEMD2, HLA-DPA1, NDUFA6, CUL3, SRPK2, PPP1R10, GLT8D1
Column: 41398_2017_70_MOESM2_ESM.xlsx-Table_S2-Unnamed_2
Caption: Bonferroni adjustment (unadjusted p-value < 5.78e−07). For the majority of these hits (n = 41**2**)  Supplementary Table 2

Genes (11): NKPD1, MS4A6E, ARHGAP45, BCL3, CLPTM1, ZNF285, APOC4, APOC2, EXOC3L2, CD2AP, APOC1
Column: 41398_2017_70_MOESM3_ESM.xlsx-Table_S3-Unnamed_3
Caption: We additionally applied MetaMeth on summary statistics results from well-powered GWAS, including AD**3**  Supplementary Table 3

Genes (452): SCAND3, CHD1L, TBX4, GLCCI1, GLB1L, UBE2Z, YJEFN3, EBPL, FNTB, NPPC, RPIA, ZNF575, H2BC12, GATAD2A, MFSD2B, PACSIN1, ZSCAN23, TTBK1, BRD3, TEAD1, FANCE, DGAT1, GDF5, CRADD, PIGU, RLBP1, ZNF844, SPTBN1, TLR9, ETV6, OR4A15, ADAM11, DIPK1A, PTRHD1, TBPL2, CTDSP2, CHPF2, CTBP2, CSMD1, EPB41L1, MRPS17, TRMT61A, GNA12, CKB, DGKE, SAMHD1, DAAM1, MXD4, CROCC, C14orf39, TSPAN1, RFLNA, BPI, STIMATE, POLA2, H2AC4, HS6ST1, R3HCC1, FIG4, DNASE1L2, CILP2, TTC7A, TRIM63, BMP6, ITGA2B, TULP1, LCT, HEXIM1, COPRS, NHEJ1, ARSG, GAL, LTBP2, NEIL1, STAB1, ARSJ, LEMD2, CYS1, TP53INP2, SLC11A1, TNRC6A, GTF2B, NDUFAF1, MIER3, C2CD4A, HLA-DPB1, E2F4, BMP2, CCDC152, C2CD2L, COQ10A, TMEM263, DYM, S1PR4, RXRA, TSPAN31, FAM180B, HTR1D, TIPE3, CCNL1, TRIM8, UBXN4, B3GNT8, SLBP, INPP5E, GAL3ST3, SLC25A37, ARF4, UQCC2, CTSF, ZNF322, LOX, AMH, ADCY3, SPG7, SOX15, LRRC71, ESRP2, CREB3L2, LRRC43, IGF2BP3, ASPNAT, SLIT3, STN1, PREX1, ANKS1A, CLPSL1, UBXN2A, SACK1C, NPEPPS, MYO6, HAPLN4, MKRN2, METRN, TMED10, DOCK3, CENPT, ZNF687, H2BC5, DYNLRB1, NMUR1, RPUSD1, PIEZO1, ABCA3, PLEKHH3, INTS7, PANK4, GLI2, SPEM2, ACTN3, LZTS2, FAM184B, H4C3, DCBLD2, PAPPA, TBKBP1, CCDC17, PPIF, DEF6, MEGF9, USP36, OR2W1, SART1, OR12D3, FZD2, SIPA1L3, SEC16A, KY, CATSPER4, ADAMTSL3, ZNF367, EIF2AK3, POU2F3, H4C8, TMBIM4, MED13L, FAM8A1, CENPW, PSMC3, OR12D2, WNT5A, BRICD5, COL27A1, SCUBE3, FAM53B, AXIN2, MIEF1, TRPM7, POLR2A, HK3, CIAO3, SLC25A16, PFN4, LMF1, ARL14EP, DOT1L, CCNA2, CD2AP, NFKBIA, AK9, RHOT2, AP3B2, LIMS1, PDE6D, XRRA1, IMP3, B3GNT9, FAAP20, REST, ADCY4, CHRDL2, ITPR3, MAP3K1, SMIM24, BCL6, CCDC47, UGGT2, PPP1R3E, ERGIC2, AMZ1, HEY2, ALPK3, UQCC6, USP37, CSE1L, ZNFX1, FGD3, CELF1, PHF20, BRDT, PNKD, VTA1, KDM4B, CNTNAP1, ING5, IHH, ATG9B, KCTD9, SNF8, H6PD, ITPKA, ZBTB38, HMGA2, TESK2, PXDN, MACO1, EML6, PARP6, GRK5, SMARCA5, PPL, RPS13, CLIC4, RAB26, CSF2, COPG1, CPN1, KCNJ12, ZMIZ1, GPC5, DDX5, NPR3, CYP27A1, SDHB, TRIM27, CYTL1, KLHL29, LAPTM4A, PAPOLG, LAMC1, SPDYC, RYBP, ADAMTS2, TACC3, NFATC4, TEAD3, NMBR, SPAG4, MMP24, HABP4, SDCCAG8, ECEL1, WDR82, UIMC1, H1-2, ADAMTS17, SCMH1, BAHCC1, NEK9, SLC2A1, CCDC57, COLGALT2, CAMKMT, PDS5B, SUFU, KCNMB4, GFI1, PRKCA, IGFBP4, DNA2, FAM53A, DNAH10, GGT7, SKI, BLTP3A, RNF169, LAP3, PPP2R3A, TASOR, B3GNT7, FHIP1A, SNAI1, DIS3L2, CBX1, ANKRD9, CNPPD1, NCK1, VIL1, EFR3B, PLEKHA7, KIF1B, ATAD2B, ATOH7, CPD, RAB40C, CABLES2, PITX1, DCBLD1, ASAP1, AOPEP, IGF1R, WNT7A, VILL, TIMP2, INO80, NCR3LG1, PCBD2, PRR15L, KIF1A, BTN1A1, CALM2, B4GALNT1, NFE2L1, LARGE2, H2AC6, RIPK3, CNFN, FREM3, C9orf153, LOXL1, PLCD4, EZH1, MRPL23, ADAMTS3, TM6SF2, TTLL4, FRK, LOXL2, CTSW, PCBP1, KBTBD2, SPDEF, DLC1, ECI1, CDCA2, EVI5, ADCY9, FUBP1, HEMK1, ST3GAL6, GIP, ZNF526, DDX27, ACTR1A, ANO1, H3C6, SPPL3, CNIH4, B4GALNT3, SF3B2, BST2, NOS3, ZNF592, FRYL, PAPLN, GLT8D2, C1QTNF4, ZFAT, STOML1, SPMIP9, NBPF1, PENK, IRF1, CHRNB1, MAP6D1, TWF2, SH3PXD2A, CST6, H4C2, HHIP, MLXIP, TBX2, SLC22A4, RFC1, DNAH1, ELOVL4, GLIS1, WDR97, SLC38A9, KLF11, CCDC126, CS, EIF2S2, MYH7B, HMGN4, SLC10A4, WFIKKN1, CALHM6, DCAF16, MEF2D, LRRK1, WBP1L, RPS27L, CENPP, PRKG2, C8orf48, H4C1, SLC17A2, CASKIN1, SH3PXD2B, ZNF354C, ZNF311, FBLN5, ERF, SUPT3H, AVIL, RPS19BP1, SETD9, SLC22A5, HSD17B2, GFPT2, CERS3, SLC22A3, CNOT9, TNFSF10, BRPF3, BSX, TAT, NUCLEOLIN, GRPEL1, CAPZB, PTPRN
Column: 41398_2017_70_MOESM4_ESM.xlsx-Table_S4-Unnamed_3
Caption: Supplementary Table 4

Paper: PMC5802460
